Source: Rummagene, which extracts columns of genes from supplementary tables. Genes are given as human symbols even where the study used another organism, and not in the table's order.

Genes (104): AAK1 AFDN AHNAK AKAP12 AKAP13 ANKRD17 AP1G1 AP3D1 APBB1 ARHGEF16 CALD1 CAST CCDC88A CD2BP2 CDC42BPA CDC73 CEP350 CHD4 CKAP5 CNOT1 COPA CRYBG3 CSDE1 CSTF3 CTTN CUL4B CUX1 DIAPH1 DNAJB1 DNAJC13 DNM2 EDC4 EIF4G1 EIF4G2 EIF4G3 EPB41L2 ERCC5 GAK GLO1 GOLGA2 GTF2B GTF3C1 HAT1 HCFC1 HDLBP IQGAP1 KIF1B KIF23 LARP1 LIN54 MAP1B MED1 MRE11 MTA1 MTA2 MTCL2 MYCBP2 NCOR1 NIPBL NONO NUP214 OBI1 OGT PDLIM1 PIAS2 PLEC POM121 POM121C PRPF40A RANBP2 RBM25 RIF1 RPA1 RPL5 RPRD2 SACK1H SART1 SEC16A SF3B1 SF3B2 SGO2 SMCHD1 SNRNP200 SNW1 SON SPTAN1 SVIL TAF6 TAF9 TJP1 TMPO TOX4 TP53BP1 TP53BP2 TPD52L2 TPR TRIP11 TWF2 U2SURP UBAP2L WASHC5 WDHD1 ZMYM4 ZNF318
Column: jvi.02201-24-s0006.xlsx-Annotation-Supplementary_Table_S2_Source_data_of_functional_enrichment_analysis_for_host_proteins_enriched_with_BioID-pUL52

Genes (105): AAK1 AFDN AHNAK AKAP12 AKAP13 ANKRD17 AP1G1 AP3D1 APBB1 ARHGEF16 CALD1 CAST CCDC88A CD2BP2 CDC42BPA CDC73 CEP350 CHD4 CKAP5 CNOT1 COPA CRYBG3 CSDE1 CSTF3 CTTN CUL4B CUX1 DIAPH1 DNAJB1 DNAJC13 DNM2 EDC4 EIF4G1 EIF4G2 EIF4G3 EPB41L2 ERCC5 GAK GLO1 GOLGA2 GTF2B GTF3C1 HAT1 HCFC1 HDLBP IQGAP1 KIF1B KIF23 LARP1 LIN54 MAP1B MED1 MRE11 MTA1 MTA2 MTCL2 MYCBP2 NCOR1 NIPBL NONO NUP214 OBI1 OGT PDLIM1 PIAS2 PLEC POM121 POM121C PRPF40A RANBP2 RBM25 RIF1 RPA1 RPL5 RPRD2 SACK1H SART1 SEC16A SF3B1 SF3B2 SGO2 SMCHD1 SNRNP200 SNW1 SON SPTAN1 SVIL TAF6 TAF9 TJP1 TMPO TOX4 TP53BP1 TP53BP2 TPD52L2 TPR TRIP11 TWF2 U2SURP UBAP2L WASHC2C WASHC5 WDHD1 ZMYM4 ZNF318
Column: jvi.02201-24-s0006.xlsx-Annotation-Unnamed_6

Paper: PMC11998523
